Paper: PMC3108467
Gene lists read by software from the paper's tables and supplementary files (Rummagene). Names were converted to human gene symbols, whatever the organism studied; row order is not kept.

Column: pr200124j_si_005.xls-proteinGroups_txt-ENSEMBL
Caption: pr200124j_si_005.xls
Genes (348): EEF1B2, IDH2, HNRNPA3, DGLUCY, NUCLEOLIN, LPP, PRMT1, RPS11, CSE1L, PLD3, PDHA1, CDV3, IFI44, VTN, PCMT1, CLTA, COPA, ABI3, PEA15, NAGA, ARPC5L, PTPN12, CREG1, PSMD11, NSF, ERGIC1, CKAP5, PRPH, APEX1, AP3D1, SLC25A24, ARHGDIB, S100A8, APCS, STAB1, NHLRC2, AK4, FBP1, CD180, CD44, RTCB, RDX, SNX5, ECHS1, CD74, BCAT2, SUB1, HVCN1, PNPO, MRPL27, TKT, NT5C2, EPB41L1, SLC25A3, PCCA, CD163, WIPF1, AMPD3, GMPPA, GHDC, TPT1, SORD, ISG15, RAB32, GARS1, PHGDH, ACO2, RPL8, EIF3E, MANF, ECPAS, TBCA, TPM4, AP1G1, GPD2, TES, IFIT2, PSMC6, ATP6AP1, H1-4, NAP1L4, ABRACL, ACP5, CPT1A, IFI35, NAXE, ALDH3B1, COASY, HDHD2, FAH, PLPBP, GBP1, EIF4G1, PAFAH1B2, EPS15L1, LSP1, CBR1, RNF213, SERPINB9, MAPK14, PEBP1, PSMD7, SCARB2, CAPG, PLEC, IFIT3, AP2A2, FUCA1, MARS1, KPNB1, RAB9A, PPP3CB, SLC25A13, S100A9, ACADVL, TXNDC17, TNC, TXNDC12, PDHB, P2RX4, RPL30, EIF2S1, MRPL24, FAM186A, FLNA, SARS2, PCNA, LAGE3, POR, NIT1, RPL24, MRPS2, GIMAP1, F13A1, VAV1, VPS33A, ATP13A1, TYMP, FLNB, SMU1, WASL, RPLP1, UBAP2L, ELMO2, GRHPR, NIBAN2, TXN, IL1RN, HSPH1, LGALS9, ALDH1A1, PSMB1, SIGLEC1, GBP2, PAICS, DNPEP, ANPEP, H1-5, GANAB, PARK7, FTL, HADH, SLC9A9, NDUFA8, MCCC1, DARS2, COMT, SYPL1, SH3BGRL, HMGA1, HTT, MX1, BIN2, SOD1, ARSB, GAA, RPL22, BST2, OAS2, PRKACA, PDHX, BKGD, PSMB2, CAB39, STIP1, PLXDC2, RPS6KA3, ACOT9, GSDME, SCIN, ADPRS, HNMT, UBE2L3, PAFAH1B1, GATD3, PACSIN2, CCDC22, YBX1, ARHGAP1, APEH, STIM1, STAT1, RTN3, LILRB4, CLPB, GSTK1, PABPC1, ARR3, GLO1, IFIT1, CDK5, FKBP1A, RALY, PSAP, PSAT1, HSD17B10, WDR7, SCPEP1, TENT2, BCL2L13, LGALS3, ACOX3, PSMB10, SOAT1, MGLL, FARSB, MYO1G, COXFA4L3, ACIN1, RPS6, ACAT2, FASN, PGRMC2, SAMM50, ADH5, GLB1, SASH3, ATIC, SRSF1, ANXA11, PBX4, NUDC, SNX6, HSD17B4, KCNAB2, ATP2B1, UPF1, TM6SF1, GBE1, ARHGAP4, MSR1, HSD17B12, S100A10, CORO1A, AAK1, NUP214, HLA-C, CCT4, RAB5A, NDUFV3, STMN1, OAS3, PSMA2, UCHL1, TMOD3, EHD1, FKBP3, PSMC4, MRPL9, MLEC, CYB5R3, LMNB1, VPS26C, IL4I1, CA2, SHMT2, ATP1B3, PROX2, HACD3, PSMD14, ACTBL2, CTSA, ANXA4, VAMP8, LRPAP1, SF3A1, ACSL1, ACAA2, EIF4A1, ASRGL1, FLII, TRAF3IP2, ARHGEF11, CPSF6, RUVBL1, FNTA, GLOD4, FSCN1, ACO1, SERPINB6, GPNMB, LAP3, SRSF3, DOCK2, SLC2A5, CTSS, PABPC4, OLA1, PLS1, MCCC2, NMI, CYC1, HIP1, GORASP2, CD14, PSMA6, LYZ, LMAN1, ADAM10, H1-2, ANKFY1, CMKLR1, PSME2, HDGF, ALDH7A1, RRAS, ITGAX, SGSH, WDFY3, ACAD9, CRKL, CORO7-PAM16, IFI30, ARRB1, MTDH, SSB, SEC24C, APRT, CASP1, ZW10, AHNAK, LNPK, MYADM, BIN1, ENSA, PPA2, CCNK, RAN
